Paper: PMC9937991
Gene lists read by software from the paper's tables and supplementary files (Rummagene). Names were converted to human gene symbols, whatever the organism studied; row order is not kept.

Column: main.nxml--O18_18; main.nxml--A18_18; main.nxml--S18_18
Caption: K = A + I, and the general skeleton matrix S is shown in **Table 6**  The general skeleton matrix SF1F2F3F4F5F6F7F8F9F10F11F12F13F14F15F16F17F18
Genes (11): F3, F7, F9, F12, F5, ATP5PF, MAMLD1, F11, F8, F2, F10
